Paper: PMC4305357
Source: Rummagene, which extracts columns of genes from supplementary tables. Genes are given as human symbols even where the study used another organism, and not in the table's order.

Column: v1.xml-Table_1-Gene
Genes (6): EDN1, GAPDH, MAP1LC3A, NOS3, NOX4, SOD2
